Paper: PMC8214210
Gene lists read by software from the paper's tables and supplementary files (Rummagene). Names were converted to human gene symbols, whatever the organism studied; row order is not kept.

Column: ijgm-14-2475.nxml--Symbol
Caption: overall survival in low-expression group (Figure 3J, M–Q, and T). Moreover, as shown in **Table 3**  Univariate Cox Regression and Multivariate Cox Regression Analyses for Identification of Candidate SARS-CoV-2 Proteins Binding Human mRNAsHRAgeGenderGradeStageTMNERMP1PRKAR2BREEP6COLGALT1ACADMATP1B1FKBP10TRIM59EXOSC5TRMT1KDELC1PLOD2CENPFATP6V1ARPL36INHBECOL6A1SLC27A2
Genes (18): CENPF, COL6A1, COLGALT1, ERGIC1, EXOSC5, FKBP10, HMOX1, INHBE, JAKMIP1, LOX, PCSK6, PLOD2, POGLUT2, RPL36, SCARB1, STC2, TRIM59, TRMT1

Column: ijgm-14-2475.nxml--Symbol_1
Genes (17): ACADM, ATP1B1, ATP6V1A, DNAJC11, ERMP1, FBLN5, GDF15, GGH, HS6ST2, NINL, PLAT, PRKAR2B, REEP6, SCCPDH, SLC27A2, TMPRSS2, ZNF503

Column: ijgm-14-2475.nxml--ID
Genes (20): ACADM, ATP1B1, ATP6V1A, CENPF, COL6A1, COLGALT1, ERMP1, EXOSC5, FKBP10, HR, INHBE, PLOD2, POGLUT2, PRKAR2B, REEP6, RPL36, SLC27A2, TBXT, TRIM59, TRMT1
